Source: Rummagene, which extracts columns of genes from supplementary tables. Genes are given as human symbols even where the study used another organism, and not in the table's order.

Genes (529): CIB2 ZP3 RAB3IP OR2D3 HRNR LRP2BP TMEM128 RAB27A ERAP1 FANCA EXOC2 HDHD3 CHKB RIPK1 TSPAN15 FAM47E RMI2 TOMM70 ZGRF1 SNORC AP1M1 RPS23 CHMP1A FLYWCH1 CFAP119 RNF212 PTGER3 LAMC2 EBPL MRPL10 COL16A1 FECH APOL2 ADAMTS14 SMN2 GFM1 AMACR MMD ANKRD65 SUCLG2 NKAIN1 FLG2 NOMO3 FAT1 ZNF155 ATXN3 HSD17B11 ST6GAL2 NOS2 GSTZ1 GLP2R FAM20B EFR3A MPPE1 CLUL1 PPIL2 LDLRAD3 DMAC2 UBOX5 BORCS7 ARL17B DYNLL1 PCDHA13 DFFB VIPR2 UQCC1 FRMPD2 NPRL3 OGFOD3 ROPN1B PNPLA2 EPM2A USP36 BSPRY CTSB FTSJ3 CWF19L1 PIP5K1A RTN4 MCUR1 CPAP KLB UFSP2 TMEM80 REV3L SYNM SNX16 PSMF1 SNX32 PDE1C ATP23 PCDHB8 ALDH16A1 ARNT ZNF14 QSOX2 AK5 GALNT3 CCDC167 DESI1 SMC2 TPRG1L FRA10AC1 FLG COG4 CPSF1 SKA3 MORN4 CIAO3 PSG4 ATIC TMED8 ZNF132 ZNF177 CCT6B ASAH2B GSTT2B IL10RB DIPK1C GDI2 LOC441239 EIF2AK1 LYPD5 DCAKD SIRPB2 GGACT TLR4 SYCE1 SLC25A37 MAEL PPWD1 FREM2 CLEC7A DDX55 SPATA20 ZKSCAN3 TRIM58 CPNE1 ARSB NTSR2 AGAP9 PDCD5 GOLGA8O TMBIM4 TAS2R19 SPATC1L NAPRT TAF1C DBF4B NIT2 PPP2R1B PLGLB1 ZNF77 ITGB2 VSTM5 ASAH2 SAR1A TMEM106C RPL12 ATXN7L3B NEK1 NFKBIB SARM1 NUTM2E LCNL1 PLGLB2 PEX6 CES1 MGME1 POLR2M TPM2 GNG10 ADHFE1 RFWD3 EPB41L4A CENPX CEP126 IKBIP WDR41 RABGAP1 TEX10 FEM1A HLA-A CELSR1 CRTAP RNF141 TYW1 KRI1 IFIT1 POLR2J ZNF649 OXCT2 USP6 SUSD4 P3H3 OR2W3 AXDND1 TRPM3 PLEKHG5 GLO1 AMFR HNF4A CTSO SLC27A6 IFT38 SIGIRR ARAP1 C1QTNF7 DAD1 RECQL NOP10 RYR1 TDRKH PTPN14 BCL2L13 TTLL6 SLCO5A1 SLC67A1 RLBP1 HYI MRPS27 RIOK1 STRC CCDC77 SLC35A1 CFAP97 INO80E DRAM2 GFRA1 CABIN1 DHRS1 KCNS1 ANKRD26 PAH NEMP1 JAKMIP3 DHRS4 PCDHGB2 CDKL2 UROS FAN1 DGCR6 CAB39L PSMB5 KDM5B POMZP3 MAN2C1 NTN4 MXRA7 USP44 WIPF1 SETD9 ITPA FOXN2 CLTCL1 ATP6V1C2 BAALC MRFAP1L1 ZNF611 CDHR3 GLOD4 MYOF CLYBL CSGALNACT1 EEF1AKMT3 BBS9 TOP6BL CRCP ARL16 WASHC2C PICK1 TNFRSF10C STMN4 NME1-NME2 OR2AK2 RNASEK GREM2 TLCD3A TTC12 NQO2 CHCHD5 GRID2IP EMILIN2 EXOC4 H6PD A1CF NIPSNAP3A SERF1A TIMM13 CFAP263 PLEKHH2 CSDC2 ALDH8A1 IL18R1 GSTM1 TPMT HPR ANO7 GSTT2 OR2L13 RSPH10B2 ACCS PIWIL2 TMPRSS11D TARS2 JPT2 NPIPA3 SPEF2 EFHD1 CNKSR3 RITA1 KLHDC4 CCDC158 HLA-DQB1 RBM23 KLRC2 FKBP11 MOV10L1 MUL1 DIS3L C2orf80 HLA-DRB1 NPY2R NAXE ZNG1A ASAH1 TTC23 RNASEH2B RXRB GAA MYO15B DMAC2L ZNF33B TIMM44 WDR18 HSD17B12 NOL6 GCFC2 ZNF286A ALDH9A1 ZSCAN18 TRIM13 SUSD1 GNA15 CYB561 THEM6 ZNG1B ADA2 TRIM69 ATP9B SPSB2 LOC122539214 MICA NUP88 CKMT1B ZNF347 GPX1 ANKRD18B RSAD1 TESC DRD5 MCM4 MINDY1 ZNF154 ZNF593 NT5C3B LDAF1 TTC27 STON1 SGPP2 IL17RA MTAP BDH2 HLA-DRB5 MADD LRGUK ZNF534 FIGNL1 ZNF415 COLGALT2 DENND10 COL28A1 PIGX TSGA10 AKTIP EHD1 GNPDA2 NRBF2 RBAK PRIM1 PIGZ NALF1 AVEN SLF1 NMRK1 FDXR ZNF333 APRT BAAT GTF2H2C ABLIM3 SNX19 SIGMAR1 CNDP2 OR2L3 CHRM5 DEF8 CASP7 HLA-B ACAP2 UBALD2 PRSS37 TCEA3 QRICH2 LRMDA ROS1 MTUS1 USP40 SLC2A11 FZD6 FAM153A MYSM1 OR2L2 DRC8 PKD2 WDR11 CABYR TTLL5 ELP3 MGRN1 MDH1B RBBP4 IGFBP7 SEC14L6 GCLC ANKRD30BL GALNT18 POLR1A BLTP3A BBS2 CIMIP5 PGGHG VAPB ALOX5 FOXRED2 GSAP BPHL FAM89A ZSCAN23 LCN15 QRSL1 GRWD1 SMIM19 RBM6 SOWAHA GOLGA6L4 MTRF1L GOLGA7 SIGLEC14 GOLGA8A PDXDC1 SLC44A3 CCDC82 DCHS2 TUBG1 RMDN1 PGM2 MSH3 EMC4 FTO ANKRD50 RPS28 SLC35E2B GNG7 HAUS4 RSU1 SLC40A1 QTGAL HELB LRPAP1 USP45 LRRIQ3 ALPK3 MGMT PISD WNT3 SULT1C2 CAPRIN2 AMH ZFAND1 LONP2 NEB ZNF320 ZNF83 EPHA10 GNB3 PWP2 MYLK4 TNS2 ZNF559 CDC37L1 CYP24A1 IQGAP1 ACOT4 SLC9C2 NME5 ZSCAN31 PRDM15 ZNF468 APOBEC3G DCHS1 ZNF665 AHRR NDUFAF1 WDR6 METTL21C USP14 CBR3 COX6B1 GPALPP1 ELOB FAM184A HOGA1 DHRS4L2 PLA2G4C IRAG1 DDT APH1B NPIPA2
Column: mmc2.xlsx-Table_S4-Unnamed_10

Genes (590): KIF25 TMEM176A SDHB LRRC20 ALDH8A1 CDS2 FRRS1L THEM6 WDSUB1 HEXD FAT1 DPYSL5 LAMTOR5 LRWD1 NOM1 SLC33A1 RAB6C PPFIBP2 ZNF593 UTP18 H1-0 FKBP11 SAMD10 LYSMD4 TSEN15 LRGUK CSNK2B MMAA SLC35D1 MRPL50 STON1-GTF2A1L NUDT2 GET1 KIZ TRIM58 ACTR8 DNAJC18 MAPK13 IQGAP1 ZMAT2 KLB PPT1 COL16A1 A1CF KAT14 ESYT2 F11R RGS11 SLC40A1 GOLGA8O BMP8B PLEKHA8 MKNK1 PRKD3 RET FCGRT NYNRIN ANGEL1 TPH1 LAMTOR3 HLA-DMA DISP2 WFIKKN1 COLGALT2 TAF10 NME1 NUDT12 UBOX5 RALB LPIN2 PHC1 NSF CCDC117 ROR2 P3H3 KHNYN SDR39U1 SPECC1 ANAPC13 PDZD7 ARMH1 ZFP37 UPP2 LINGO1 STON1 XRCC1 DYNLL1 HPGD ZNF112 WHRN MIS12 PLGLB1 SARM1 PPA2 MRPL53 SLC35F2 PPM1F IPO8 POLE BOC NT5C3B KATNAL1 PGS1 PAMR1 BAAT SUOX USP53 H1-2 UQCRH GPR161 COX6B1 ZFYVE19 CPSF2 BNIP3 IKBIP SLC25A32 RGS14 TMEM106C UFSP2 ADPRH HRNR LRRC27 WDR18 THOC3 GPATCH2L RPUSD4 HDLBP WASHC1 ZNF347 NOTCH4 PIGH STXBP4 C5orf22 DRC9 CTU2 PRSS23 GPALPP1 ADAM15 SRD5A3 ADAMTS8 MED30 ZNF774 CYP24A1 MTHFR BATF3 TTLL5 MYO15B ABCB8 NLRP2 CPNE1 MINDY1 CELF5 ANXA4 PEPD PCDHA12 FILIP1 IFITM10 ARL16 BAIAP3 GALNT16 STX6 CENPX CPT1B MRPL24 NDUFA6 NRN1 PROKR2 TESPA1 DMGDH CRCP ZNF302 ZFP90 SLC25A26 KCNS1 NUTM2B TIPE3 HAUS4 CBS TMEM167A BCHE GNG10 DIPK1C TMEM222 RPRD1B LACTB2 NSA2 CEP19 EPS8L2 DYNLT5 BAIAP2L2 SLC35B2 PHLDA3 UQCRFS1 CTSO RSU1 GLTP AMY2B VPS53 ERAP1 PSMG1 PLEKHH2 CHRNB2 PPP1R21 RAVER2 TAPBP SLC9C2 FBXO36 B3GALNT2 CHL1 SPACA6 GLCCI1 OR2W3 ZNF605 DCAKD ROR1 DECR2 GGCT POLR2M ZNF772 ECHDC3 TBC1D9B SARDH NOS2 AP1G1 CWC15 GALNT6 SLC38A10 GNG7 SKP2 FLG2 KIAA1671 ZBBX DNA2 IFNAR1 WNT2B ATP5F1C ATP6V1C2 POGLUT3 ATXN3 ZNF135 C1orf159 ENGASE RAPGEF3 DNAJC9 NCLN SERF1A FBXO21 GOLGA7 RAB4B TMEM245 RABIF NEB TCEA3 NELFB GRN AKIRIN1 TMED8 NAGPA MTO1 RAB24 CYP4V2 TMEM165 CSRP2 DGCR6 NUTM2D PIGZ RSAD1 DENND3 SNAP47 NFYC DEF8 GPR55 ATF7IP2 CEP164 MAPRE3 ATG4B CFAP43 WDR17 TNFRSF10C PCNT RMI2 COMMD10 ZNF559 GOLGA8N GTF3A LGMN FAM86B1 LRMDA ALOX5 RPS18 TLCD3A PNPLA2 TCTN2 GNB3 ZNF333 HTR1D TIGD6 MFF THBS3 STEAP3 WIPF3 EXOC6 RARS1 ITPR2 FOXN2 HES6 COL28A1 PNPLA5 INTS10 MIMS2 ZNF407 DTWD2 ZNF730 PCCB EFCAB13 PCDHB9 EDEM3 PCDHA13 CA12 SAMM50 SNX19 SCNN1D CSPG5 PCDHA7 STK4 MKRN2 IDH3B WASF3 COPA RMDN1 PGGHG TDRD9 TMEM87B ATP6V1G2 SMPDL3A LIAS RANBP17 TMA7 ICAM3 CBR4 MYSM1 PITPNM3 COX11 NALF1 MDH1B TMEM70 AP2B1 ZNF492 ZNF749 ZFYVE16 COA1 PCDHGB2 USP40 ZNF419 SLC36A1 SNX16 NEMP2 CFAP97 SAPCD2 FZD6 TTYH2 RNASEH2B ZBED11 RPS9 SRSF12 ITGB2 URGCP RPL13 DBNL CSNK1G3 ZSCAN21 QTGAL P4HTM ZNF585B RPL29 NCALD TVP23C NELFA B4GALNT4 PLEKHG5 SLC67A1 ECE2 RNH1 PLXND1 DYNLT2B FAT4 TMEM80 DENND6B RNF141 OAT ARFIP1 RABL2A METTL25 ALDH3A2 GSTM3 SCP2 TIE1 POLN AHI1 SPA17 EPB41L2 CYP7B1 LCNL1 CACNB2 EME2 RNPS1 CEP63 ATP8B4 MAPK3 CABIN1 HELLS TNKS2 WASHC2A OCLN PRIM1 ZNF468 DPH1 C12orf76 KLKB1 RNF149 PCDHA9 ART3 PHACTR1 IREB2 REV3L FLG S100B NME2 PSMF1 B3GALT5 KRABD2 VILL SAR1A LAMC1 TNFSF4 LSM1 SPTBN5 FAM149A PAQR8 SRPRA TXNL4B ERCC4 PLA2G5 LEPR ATP2A3 ZNF682 CASP7 TPD52L1 LYZ ZNF555 COL18A1 MTIF3 MED31 RMDN2 ZNF567 TNS2 LCA5L FRMPD2 AMFR FN3KRP CR1 CDK9 TRAPPC13 SEC23IP ASB13 LYSMD3 ACSM5 ZNF470 RNF157 ZNF697 POLR1G CNTLN PRELID3B SCRN3 SULT1A2 THUMPD3 IFI27L2 MPPE1 GPR180 ABL2 HNF4A SLC2A5 SULT1C2 MON1B ITGA7 CCDC88C MKKS CFDP1 MRNIP TSPAN18 SUSD1 SLC25A23 PNKP C12orf43 PTPN18 ERICH1 ZNF124 NCBP2AS2 MRFAP1L2 FAM20B POMC ARHGEF10 CUZD1 ATG10 APOL2 SOSTDC1 GHR CCNO NTSR2 GPX4 ZSCAN18 MCM6 SPRN TCN2 FRK PPP4C SETD6 TPPP RAB27A CROCC LDLRAD3 APMAP PCDHB7 CD6 RGPD2 HSD17B12 ST6GAL1 ADGRD1 SOWAHA ZKSCAN3 ERGIC3 OR2D3 SPATA20 KIF12 STAM NRG4 ZNF816 ALS2CL STMN3 SAT2 B4GALT6 LIMD1 LRRC40 SLC2A8 RFC4 GIT2 USP17L4 PRSS37 QSOX2 HEY2 CDCA3 NADSYN1 GRAMD1A RNF8 PCDHB3 ZMAT3 EGFR NKIRAS1 MRPS27 GDF9 PRRX1 CDC37L1 FAM13A PPP2R3C BTN2A2 PERP GCDH ANKRD65 NSUN6 TMEM8B RPL7L1 BIVM-ERCC5 ITPA UIMC1 IFT172 MPZ SLC35A1 SYT5 SLC31A1 BORCS7 TLR4 MXRA7 DGKQ TMEM128 CCDC6 DHFR MTG2 NUDT19 DIDO1 H6PD
Column: mmc2.xlsx-Table_S5-Unnamed_10

Genes (528): WDR7 CHD1L RPLP2 RNASEH2B TMEM91 TRAF4 CCDC82 ART3 MXRA7 OR2L3 SMAD9 ZDHHC2 CLEC18C PCDHB3 FOXRED1 SPATA20 EIF2B2 SLC35F2 MTOR RRP15 IGFL4 ENGASE ANKRD65 AS3MT ARHGAP28 IL17RA TTLL3 ACOT1 KIAA1671 WNT3 FEM1A CDS2 LAYN SLCO4C1 CSRP2 NWD1 VPS53 FAM107B EGFR DIPK1A PI15 IGF1R COPA CRTAP TSNARE1 PNKP UBOX5 ERICH1 ADGRD1 EDEM3 EPHX2 POGLUT1 RANBP17 IAH1 PICK1 KCNT1 FAT4 SLC2A5 FRMD4A PLPP3 ZFAND1 JHY GALNT18 BTN2A2 C5orf22 GLT1D1 FZR1 ESYT3 STON1 ZNF468 H4C3 GASK1B PIGZ HSD17B12 MRPL42 ARFIP1 MRFAP1L1 PILRA RFT1 CLTCL1 HRNR TAF2 EFCAB7 RASGEF1C SEC14L6 ACOT4 CAPN9 LHFPL5 TRNT1 DNA2 LGI4 RNF212 TLR1 ARFGEF2 EPG5 KAT14 WWP2 BLTP3A GUCY1A1 PDXDC1 PARP2 RSU1 GSTM3 SLCO5A1 FDXR NEMP2 DENND6B COX6C SPG21 SURF6 LANCL1 PPWD1 MTO1 RMI2 GPR27 ZNF718 SLC9C2 SIRT6 SCP2 GNB3 RIOX2 CYB5B STOX1 RLBP1 SARDH CELF5 CASP7 SAP18 NOM1 SETD6 TRUB1 PPFIBP2 TAF10 BMP7 TRIM25 AEBP1 COX6A1 PGGHG GOLGA8N ELP3 ANKDD1A RWDD3 WASHC1 ATG7 QTGAL SPATA6L TBC1D26 TVP23C AHI1 KRI1 KLKB1 CD46 PDLIM5 NAALAD2 RNF8 SLC35E2B ZNF577 FAM163A ZNF83 SLC38A10 ZNF534 PTPRN2 NUTM2B MCM3AP MRM2 IFT122 PPP4C OR2W3 SRD5A3 SLC35D1 EIF5A RMDN2 GPATCH2L D2HGDH MCM4 FKTN MAP3K7 LYPD5 ZNF697 HOGA1 DLG5 NPIPB12 ZSCAN18 MRPS27 NPIPA3 RGS11 BAIAP3 COA6 MROH7 KLHDC4 NPIPB2 UBALD2 PCDHA9 SRXN1 ATP6V0A2 ZNF268 LRPAP1 EPS8L2 FBN2 ZWINT PMS2 BDH2 RAB6C AKIRIN1 CCDC171 ZNF419 LY75 SCN9A METTL2B SH3GL2 THOC7 LMF1 CCDC174 RNF141 SH3GL3 RTCA OTUD3 ANAPC5 ATP9B SLC40A1 CHCHD5 BHMT PRKCD KANSL1 NUP88 SPATA7 MGMT ZNF726 SFRP1 MALRD1 ENDOG SPSB2 GOPC NAXD THBS3 MTPAP ADI1 GATC IQGAP1 HAGH TMEM128 IQCJ ZNF286A CCDC127 RPA2 PTPRQ SPIDR RSPO2 HPS1 RHBDL3 SAMM50 NIPSNAP3A FAM167A MLH3 ZNG1B FIRRM CNTNAP3B PGS1 NEB HLA-C EXO5 SULT1C2 GBP3 FLG KNG1 UTP18 AMACR NPIPA8 SHPK SUOX LGMN ZNF544 WNT2B ZC2HC1C PPM1F GOLGA8O SPTLC1 FBXO36 MTHFR DGKQ CNKSR3 MED30 ZNF98 MCHR1 MICA RAB24 VILL ERAP1 H1-3 ANKRD40 GCC2 RPS6KB1 PCP4 PPL GGCT SPON2 NLRP2 RAB27A ATP5PO TIPE3 PRSS51 TIMM44 HNRNPA1L2 CDRT4 NDUFS2 QTMAN NDUFV3 QSOX2 ASAH2B GNG10 PWP2 KIZ TOR1A PRKG1 WDR6 AMH OLA1 ITGB2 APC2 CPS1 DFFB NRN1 DIS3L VPS11 CCDC57 TCEA3 AVPI1 ZNF502 SLC25A24 ACTR2 TLCD3A SIRAL2 PDZD7 FN3KRP ZNF320 RNPEP COL28A1 SNORC TSEN15 GRID2IP ZNF266 NTN4 P2RX6 PLA2G5 CCDC144A PAQR8 LRIT3 STMN3 SPACA6 TMEM165 UNC5D ZNF660 MRPL40 ACCS USP44 NPIPA5 CNPPD1 C14orf132 METTL18 TPM1 RHPN2 DTD2 ZMYND12 SLCO1C1 PLD1 PRIM1 NUMB TREX1 CYP2E1 SPCS3 LDAF1 NUP42 SNX19 ARL17A IFNAR1 GNRHR PEX7 CYB561 SYCE1 PSMD13 SLC31A1 SLC67A1 USP22 PRIMPOL ZNF501 DPH1 RPL7L1 VWDE AGAP9 RAD52 CEP128 APOBEC3G DRAM2 ZNF774 ZKSCAN8 MRPL24 TMPRSS11D ARMC10 FAM228B DRC11 GHR BBS2 BMPR1B FAHD1 LIPT1 BDH1 TOMM70 OCLN MRPL43 OR2L2 CUL9 DYNLT5 ADAM32 BCL2L13 AKR1E2 TPRG1L CORO7 HPCAL4 MRI1 KIAA0930 OSGEP PPIL3 COLGALT2 TOR1B DNAJC9 FMO2 DRC9 ZFP37 ANKRD30BL RMDN1 THEM6 TMEM230 CCDC190 P3H3 FEZ2 ZBTB25 RRM1 ARL6IP5 OR2AK2 LCN12 SLC36A4 CHKB SFTPD NPIPA2 PCDHA13 AQP11 RPUSD3 TRIM58 FAHD2B PFKL GPR180 METTL25 NME1-NME2 UTP25 TMEM182 LRMDA RALGAPA1 CCZ1 RGS14 USP17L4 HACE1 ASS1 SIGIRR STMP1 ALDH8A1 ICAM3 GALM PROKR2 SMC2 TCFL5 NME2 DPM2 MYCBPAP A1CF MMD CCDC7 TDP2 KBTBD12 LPIN2 WDR18 VPS8 ST6GAL2 BMS1 ATP6V1C2 RXRB DRC1 CFAP69 STXBP5 NPRL3 ZNF347 FLG2 ACTR10 DMTN COQ8A PTPN18 DNALI1 ASRGL1 GREM2 TMEM222 VIPR2 TMEM176B PRDM15 MRS2 NUDT2 SHMT1 PWWP3A PPP4R4 PACS1 CD151 CBR4 RCBTB1 SLC25A26 USP40 MITD1 CD53 IKBIP MICAL1 RSAD1 CCNB1IP1 ARHGAP25 CEP19 POLR1A SLC25A39 NUTM2E POLR3D HNF4A BPHL VCPKMT
Column: mmc2.xlsx-Table_S6-Unnamed_10

Genes (1424): TEX10 HS3ST3B1 TIGD4 DZIP1 ZCWPW1 NT5C2 SLC31A1 ZGRF1 IMPG2 TUT4 MIB1 GPR180 SAT2 ZBBX COMMD2 SSH2 TTC12 BTN2A2 TOR1A FUT1 TACR3 CHCHD5 VPS39 MMD NUTM2B RNF212 LRP12 DLD NUTM2F EFNB3 PEBP4 POGLUT3 KIAA0513 TAF10 PSMB7 GDF9 CHCHD2 EGLN1 GRAMD1A LYSMD3 FCGRT CD40 TMED5 HEMK2 PGGHG RTRAF SEPTIN10 GPRIN3 ROR1 NPIPA5 LIG3 KLHDC4 LAMTOR4 TASOR2 BCO2 RASGEF1C IQCE ALDH7A1 RHBDD3 SGSM2 PHACTR4 THOC3 NUMB MMD2 SAMD5 IVD PAMR1 FDPS ITGA9 PIGN MRPL10 IL20RA EPHX2 SH2B2 SLC22A15 PCP4 SPRY1 KLF16 SIPA1 JUND ATP8B4 NUDT15 PLEKHG5 TLCD3A SLC35B2 SPRTN ITGB2 SLC35F2 TMEM116 PPM1F SRD5A3 TMEM167A SULT1C2 TRIM2 DPY19L2 RAB37 CFAP410 IFIT1 MRPS9 VPS37B GOLGA8O RYR1 AVEN IQGAP1 C10orf105 CRACD TMEM132E NT5DC3 ZC3H13 USP47 KANSL1 GPR161 LAMTOR3 GSTM3 TOP6BL COX7A2L B3GLCT HRK FIBP IMPACT GJC1 DRC1 SFI1 TUBA1C SPX BAAT NKX2-2 PINK1 IFNLR1 MTG1 BLVRA DPP7 NUCB2 POMT2 UVSSA POLR1F KCNMB4 LYZ SLC2A8 AGAP9 UBOX5 PPIF FAM149A ZDHHC6 CCDC8 ATP5MC2 RNASEH2C DNAJC9 NDUFA10 MRPL53 ST6GAL2 ZNF823 ERI1 IQANK1 SAPCD2 GDI2 GSTZ1 FANK1 TMPRSS11D RINL DECR2 NPLOC4 SLC33A1 NALF1 GNA15 DBH SLC67A1 ELL EIF3H RPRML CSGALNACT1 CLGN CYP7B1 TMEM17 EEF1AKMT2 OGFOD3 TEX29 CLDN15 BAIAP3 FAM228B ARL17B PCDHB2 TAS2R46 C12orf60 FZD3 SPNS2 TYW1 ANO5 ROBO3 LIPT1 YIPF5 NADSYN1 CYP24A1 PYGM PIGH RUNDC3B MIMS2 PNP RSPH10B2 PAK4 CENPX TELO2 FDXR NUDT7 COL6A1 ZNF577 RFC4 OAF MFF TINCR FRK PTGR3 GALNTL5 MALRD1 CDK5RAP3 PPP2R3C WBP2NL IFT140 NPIPA6 HPCAL4 SLC66A3 ONECUT2 WASHC1 STING1 LONP1 NOP10 BLTP1 MAN1B1 PCP4L1 HLA-DRA RIOK1 RNF216 KLHL9 ACE BAZ2B ADGRD1 HEMK1 ZNF676 RTL10 TMEM128 DRAXIN PLXDC1 AEN CFAP69 RCN1 RPS28 ORMDL1 PPP2R2D ACOT1 SPTBN5 TDRD6 SNX19 CD38 PRSS3 DBNL PWWP3A LY75 BATF3 ZNF557 MRFAP1L1 FBXL4 DRD5 ARHGEF40 CYB561 VWA8 HPS1 BPHL GSAP TRAF5 RSPO2 RNF14 AKAP13 EPHA10 LOC122539214 SYT17 EHD1 ABCC1 RAB29 MYBPC1 RGMA TRPV6 VIRMA PTGR1 LGALS8 IDH3B MRPS22 ZNF419 RPA2 GSTM2 ZNF736 FARP1 MIF SF3B3 DTNA GRID2IP WASHC3 TCF4 STMN3 COX6B1 CPNE4 OGFR MICU1 RFWD3 ZFP37 LAMB3 OSGEP LYRM9 RSBN1L ASPDH HENMT1 GATAD1 ATP10B FAT1 ZNF846 RSAD1 CA12 FREM2 SFTPA2 TFAM ZNF415 PLXND1 SDHB ZNF496 TMEM235 AKR1C1 MLH3 CAPS MPZL1 RECQL MKRN2 ZNF709 PLGLB1 CFAP298 DNAJC13 HDHD3 BMP4 USP36 CCDC6 CTSH SHMT1 EXOC2 TLR4 CSPG5 UCHL3 CEP19 ANXA11 ARHGAP28 PRIMPOL NDUFB5 A1CF CROCC SYCP2L HYI SOHLH1 BPTF MEI1 LRRC49 GTPBP3 PLEKHH2 SLC35A1 ZNF714 UBA52 ACP7 WDR36 KIF17 COCH UQCRFS1 ZNF728 ANKRD18B TEK TUNAR CWC15 STAM THOP1 D2HGDH CHST1 C14orf132 HP WDR31 SNX6 TAMM41 TMEM9 LAMC3 CD274 ANKS3 PERP GARS1 NTSR1 NADK TBC1D1 FRRS1L MRPS27 GPR83 IPO9 NIPSNAP3A SLIT2 GGH RNF24 S100B CLIC5 LYNX1 FIGNL1 ANKRD26 ZNF396 DPAGT1 RAP1GAP2 PMS1 UMPS IDNK GALNT16 CFAP46 TMEM50A ACSL6 PLXDC2 IL17RA VCPKMT BMP7 CAP2 PLB1 NME1-NME2 PRPSAP2 USP40 ZNF304 CORO1C TTC23 SEMA5B COL24A1 DRAM2 PPFIA1 ALS2CL SFXN5 SPON2 DNAJC18 FBN3 MCM4 TREX1 TPMT MNT ECHDC3 RBM43 PXDC1 ZNF623 ZNF507 SUSD5 PSRC1 ADAMTS14 FEM1A NIPA1 FYRD1 TMEM81 ZDHHC17 SLC25A37 TTC14 IL18R1 RLBP1 CNKSR3 NHLH2 EFHD2 STMP1 ELOVL5 VSTM4 SVIP POLR2M ZNF580 HEXD KLK5 BNIP1 SLCO5A1 TATDN3 ZNF135 IDH3A STON1-GTF2A1L RHOJ OTUB2 CHST3 LRRC34 RPS5 MUC20 EIF2AK4 STARD5 RNPS1 CNOT6 LIG1 GIGYF2 PPP1R14B MARCHF2 EIF2AK3 PRKAB1 ELP1 PLA2G5 RAB3D RABL2A ABCA4 SLC25A3 ZNF134 FMO5 SARDH DNAI4 FTCD ASAH1 BBOX1 DMAC2 PLGLB2 CLYBL SLC44A3 EDEM3 CARD19 TM2D3 CYP2E1 NT5DC2 ABCA6 LRFN5 ZNF641 SLC2A11 IFI16 ZNF181 CPT1B SLC4A11 CEP164 YWHAB PCDHA7 HSD17B11 CNDP2 ADCY3 KCNJ14 ZNF154 MINDY1 DYNC2LI1 PPCDC MFGE8 ZKSCAN8 ANKRD18A MBLAC1 ATG14 ART3 TMEM63C UBALD2 IKBIP APOBEC3G RXRB TMEM106C DCHS1 POLDIP2 LRRC20 PLCD4 EFEMP2 METTL21C HOMER3 MCM8 RPS18 KLB ZFAND1 PKD1L1 COMMD4 HLA-DMA RPL22L1 METTL14 NPAP1 FRAS1 DENND10 SKP2 SPATA20 SSTR1 NRF1 TMEM165 SH2D1B ADAM32 TOP3B SYT14 APMAP NPIPA8 LRP2BP TTC21A PCBD1 ACTR3C GNA13 HHIPL1 CFAP210 CTPS1 USP17L4 ZNF425 CHMP2A QTMAN NXN RPUSD4 F2RL1 SLC4A1AP TRIM35 PPOX HES6 PANX1 ACSM5 PDCD6 IP6K3 CLEC18A CHRNB1 CFAP418 TMA7 NCALD MPI SMIM7 ENGASE IGHMBP2 SRD5A1 FAM13A ZNF417 TDP2 KBTBD12 ST3GAL6 CHRNA7 DFFB FBN2 WDR5B ZWINT MREG DMAC2L CRHR2 YJU2 RNF123 BUB3 WDR91 PPT1 MTRF1L PRSS37 ZNF584 TSPAN14 RWDD3 CCDC180 LIAS TMEM86B SNRNP27 MTOR DDX59 ZNF774 GRAMD1C ADI1 LETMD1 SMIM26 STOX1 ZFYVE27 MYSM1 JAGN1 PITRM1 MVB12A TRNT1 GFRA1 SNX31 ZSCAN23 ZNF543 FYCO1 SLC27A2 INA GPX3 SNORC SFTPD CSRP1 PPP1R14C ZNF169 ST3GAL1 ILRUN HMGB1 TMEM63A GUF1 RBM6 THBS3 CUL9 STX1A GOLGA8A LASP1NB SLC12A9 CYP2D6 FZD6 PLCB1 HYAL3 BEND6 CTSO IP6K2 PGPEP1 EEF1AKMT3 FAM47E BDH2 DYNLT2B NAGPA NEK4 MCM3AP LYRM4 SLC35D1 PDYN CPAP TMEM8B VAPA STK10 RASL12 FAIM STXBP5 STK39 RPGRIP1L BAMBI MRPL37 ARHGAP25 POC5 OXNAD1 TTC27 SF3A2 NUTM2A ATIC SNTB2 PMS2 DPYSL4 GOPC SV2C CDH9 LNPK IL1R1 CYB5R1 ALOX5 RGS11 KCNT1 TRPV3 IREB2 SORD CABIN1 C4orf33 HYCC1 AIDA LACC1 BAALC KIF25 OSBPL2 DNPH1 PTPN14 KPNA2 SNX32 ZNF841 PRMT6 SCCPDH EFCAB7 KIFBP MKNK1 KIF21B MGAM GSDMD TTC4 NTSR2 PPP4R2 LRRC23 NBPF1 SLC12A1 CDKL1 BLMH ZNF585A C5orf63 CCDC171 AP4B1 CDIP1 PLCE1 BIVM-ERCC5 HELLS NCLN UBE2QL1 MRPL24 KLKB1 TRIM37 DEF8 PCDHB3 SLC35D4 FOCAD BCKDHB MSH3 TCTN2 RIOX2 CPSF1 MDGA1 VILL DUS2 FRA10AC1 CDHR1 ADAM20 RIPK1 SARM1 SMYD2 PISD FLG2 PEAK1 SLC35F5 GRHPR TTC3 TSPAN11 PSG7 ANKRD36B IGLON5 POLR1G EPDR1 ASNS ABL2 OLFM2 PRIM1 CYP4F3 ZNF667 C2CD5 TMEM230 TMEM141 SCIN POLR3H CCDC144A GALNT3 HSD3B7 LPIN3 UTP18 SPATA1 GLO1 RFK RRM1 SPG7 PROKR2 DENND3 SLC35C1 GSDMB MADCAM1 STON1 GMCL1 PANK2 INTS10 FIG4 ZNF528 KCNK1 ZNF639 CTU2 PHYHD1 IRAG1 TRPM3 KRAS NME6 STRC PTH1R ZSCAN29 CORO7 GNAZ GTF2H2C IFT38 LAYN CCDC169 SLC25A32 TPRG1L CPXM2 GPNMB DGKE AHRR SLFN5 GBGT1 SERF1A KCNIP3 RIOK2 ZNF34 TATDN2 SIDT1 TSPYL5 CDCA3 SELENOP ADGRE2 SIRPB2 PYGL ZNF610 SLCO1C1 OSBPL10 U2AF1L4 TRANK1 NPIPB12 PPP3CC DNA2 PCDHA11 SLC51A TMEM59 VAPB HLCS CFAP74 NUP85 PPP4C EIF3B IGF1R PPIL1 MISP3 ASAH2B MTG2 ATG10 ECE2 GTF2H1 PSMD6 SLC25A12 DHRS12 ARMC2 PCDHB10 PCDHGA6 FAM20B DUS3L METTL15 BDH1 RPS23 LMOD3 HLA-DPA1 PAG1 PCYOX1 MTRFR CEP126 CLDN16 PELI2 FBLL1 VPS26C ZNF669 NIPAL1 ZNF501 DYNC2I1 MCHR2 DCAF4 FAM229B APCDD1 ATMIN HSPBAP1 PXN LRP6 NCBP2AS2 MTMR10 POMC TIMM21 NUDT13 LYSMD4 GABARAPL1 CD46 ZNF611 ERCC2 HIP1R PARP11 NOL6 CCHCR1 ADPRM PPIP5K1 GPD1L P4HTM CPT1C NFKBIB ARHGEF16 MAP2K5 CHKB PCNX1 GPR55 DENND2B PRKCD REEP5 REV3L ZNF792 TMEM260 KLHDC10 KIAA0040 ADAMTS8 QPRT GPR35 ANAPC4 TXNL4A GNB3 HMCN2 DISP2 MYCBPAP KLK7 CFAP206 CNPPD1 TXNDC15 GCLC ACADS IQUB ARFIP1 MT1E LPIN2 ERO1B KCNE3 PCCB VMAC TAX1BP3 CEP63 MAPK13 INPP5B ETFRF1 SNX15 FADS1 PPP4R4 TCFL5 TOR3A MIS12 PHLDA3 CYP2J2 OR2L3 EPS8L2 ZKSCAN3 CCDC88C BCAN GALC ST14 HDDC2 C6orf89 SCNN1D PDE1C CRLS1 RANBP9 MANEA TAF2 IQCN FPR1 SYNDIG1L MORF4L1 VPS11 DUSP18 POGK SFRP1 CAPN2 CES1 TMED8 IFI27L2 GNG4 ZYG11B RB1 OXGR1 FZR1 ARMH4 SEC61A2 LRGUK SLC9A2 NLRP2 ZNF502 COA6 PKP1 MTIF3 GRPEL1 PIGZ SLC12A8 ATP6V0E2 DNAJC27 LCN15 MROH7 C1orf52 PDZD7 EPB41L2 IL32 MRPL28 SYT10 IL10RB B3GALT5 PRR4 LCA5L EXOC6 SDHAF4 SMYD4 SF3B1 PLAAT3 ARL5A SPMIP6 DDI2 C1RL LSM7 TNFSF4 KLHL36 PIRT MOB1A TPP2 MOB3B NELFA SETDB2 RAVER2 TTLL5 COQ3 GLIPR2 CFAP57 HHAT RAD50 CREG1 PPP1R12C ZNF329 GSTP1 CP ANKRD27 ZNF544 LGMN CCDC154 PATJ VSIG10 ZXDC ZNF880 CTC1 MED30 CBFA2T2 BACE2 SPACA6 AGT BRD3OS GNE DHODH ADCYAP1R1 TRIB3 SLC68A1 CDC26 TSPAN18 ANKRD10 LATS1 DGKQ MMP24OS PLIN3 PCDHA9 GLB1L3 TMEM218 CAPZA2 RNF40 LDLRAD3 TCF19 ZNF365 CDK10 PRADC1 POLRMT SCP2 PAH PIDD1 MARVELD3 PLEKHA8 FTCDNL1 CDC25B SLC30A9 RALGAPA1 PLPP6 GORAB NSUN6 ATP23 SYNJ1 RSL24D1 SUSD2 PAXX SEC22C ERICH1 CHMP1A CFAP263 TDRD9 ROR2 MRO FXYD2 CHGB ZNF286A UST FAH TAPT1 MRPL54 ATP6V1G2 ZNF589 TUBG1 TNFRSF25 KCTD10 TRIM52 HAS1 PLEKHB1 GET1 DNAAF1 MPRIP RPRD1B SYNM TYW3 ANKMY2 OSBPL5 ZNF726 TSNARE1 C9orf72 MAN2C1 NPIPA2 CSAD FHDC1 NME2 PTPMT1 CDH13 LDAF1 ZNF624 BRICD5 ALDH2 PLEKHA2 VPS13C RANBP6 SRXN1 TLR6 DSEL SAMD15 CFAP44 SURF6 ACOT2 HFM1 POLR2J2 TNFRSF11A NUBPL SLC30A10 THEM6 CDC37L1 CEP128 ANXA5 QSOX2 TRIM58 ADAMTS3 HMGXB3 PEX5 IFNAR1 GRAMD2B LRPPRC ZNF808 SPMIP1 USP45 SAR1A ARMC9 CMBL CSDC2 NECAB2 SEPTIN2 ACO1 RAPGEFL1 LAMA2 UBE2Z CLUL1 ZNF559 PPA1 PPIL4 CASP7 PAQR8 ANKRD12 RNASEH2B PGM2 GAA PPP1R17 NUB1 SUPT4H1 CDS2 PLCH1 AHI1 TRMT44 LAMC2 BTN3A2 ORMDL3 PTGR2 ZNF514 NDN AMY2B RAD52 ATP6V1C2 ASB13 SOSTDC1 ZNF12 TMEM50B FBXO21 VPS37A H1-2 COL13A1 EMB NMRK1 MPPE1 CCDC110 TMC6 HTR1D TDRKH FBXO17 C1orf159 SAMD10 CDKL2 COLGALT2 NEB LILRA4 CHST9 WFS1 APOB SULT4A1 NDUFS2 TMEM59L MTRF1 ITGAV LRRC37A BRD3 MGMT RRP12 AGAP4 MAPKAPK5 TIPE3 ODF2 ZNF30 GUCY1A1 TMEM245 IQCH TMEM273 TRPM2 FARS2 MTRR USP8 FARSB ZNF14 CD164 XPNPEP3 ARHGEF28 GNG10 LCNL1 PCK2 AIRE ARMH1 NPIPA1 FAM220A SLC25A4 RPL29 MAP3K7 QTGAL DOHH GTF2H2 SLC9A8 C2orf80 C2CD3 MRPS18C AGMAT LRWD1 NT5C3B CAPN9 STK35 LYPD5 PLK5 ITGA8 H1-0 FDX1 TMEM182 FIRRM APC2 MYOM1 ANAPC5 PNO1 ZFP90 RNF8 LRRC8A BOC FGF14 NLRP14 NUDT5 SCN7A CAVIN3 RAB6C ANKEF1 CBS TSPAN13 MON1B CRYBG3 KCTD21 WASHC2C ZNF730 BCHE CDAN1 NSF CPEB1 SDK1 TDO2 TPH1 RIIAD1 NINL PLEKHD1 FHAD1 KLHL41 NUTM2E UBE2G2 PLS1 H4C3 GPATCH2L ARF4 CRIPT APRT SH3BGRL2 STAT6 TMEM14C IRF6 UTP25 DBT MTERF4 CCDC190 DIS3L RRP15 CBR3 MAPK8 PYROXD2 ATAD1 ZNF649 TIMM50 EIF5A KIAA0319L VIPR2 TMEM176B CLEC18C ZNF66 TSPAN4 ZNF322 ARL17A NPDC1 GREM2 IFITM10 OR2L13 SEPTIN9 ALDH9A1 RHBDL3 SULT1A1 VSTM2A SLN DUSP3 TRIM29 EPB41L4A PPP6C TEAD2 NOS2 ZNF71 RPS25 PDLIM5 PICK1 HDLBP PSMD5 DNAJA4 RIC8A SPA17 SIRT6 PLA2G7 KATNAL1 FGD4 GALNT18 CPNE3 GPANK1 NELFB SH3GL2
Column: mmc2.xlsx-Table_S7-Unnamed_10

Genes (76): ATP6V1G2 ZSCAN23 C4A AGPAT1 HLA-E GNL1 CSNK2B VWA7 VARS2 THOC7 ZKSCAN3 C4B CCHCR1 VPS37B FURIN SFXN2 WHR1 IP6K3 VARS1 ZNF165 MRPS18B HLA-F WDR73 TCTN1 ABHD16A RETREG2 ZSCAN31 BRD2 ZSCAN2 DDAH2 RNF5 ATF6B MTRFR LSM2 TNXB ZBTB12 ATAT1 PGBD1 HLA-C DENR TRIM39 KMT5A GABBR1 HLA-DMB ZSCAN26 SPATS2L ZSCAN16 OGFOD2 CALHM2 GIT2 ANAPC7 C6orf47 CNNM2 HLA-DQA1 HLA-DQB1 NDUFA6 TCF19 BAG6 GPANK1 HSPA1A H2BC4 TRIM27 H4C3 H4C11 HLA-DMA ZKSCAN8 MPHOSPH9 NOTCH4 HLA-B NAGA PBX2 XPNPEP3 ZSCAN9 ZNF804A PHETA2 SMIM45
Column: mmc2.xlsx-Table_S10-Unnamed_3; mmc2.xlsx-Table_S10-Unnamed_5

Genes (76): TRIM27 PBX2 CALHM2 HLA-DMA ANAPC7 CSNK2B MPHOSPH9 ZSCAN16 CCHCR1 GABBR1 HLA-DQA1 TRIM39 ZSCAN23 KMT5A LSM2 GIT2 PHETA2 DDAH2 NDUFA6 BAG6 ATF6B XPNPEP3 RNF5 RETREG2 TCTN1 C6orf47 ZBTB12 HLA-F C4A ZKSCAN3 C4B H3C10 VARS2 HLA-B GPANK1 TCF19 H4C11 VWA7 HLA-DMB ATP6V1G2 NOTCH4 WDR73 SFXN2 NAGA ZNF165 TNXB FURIN ZSCAN9 PGBD1 GNL1 H4C12 SMIM45 HLA-DQB1 ZSCAN31 H4C3 HSPA1A VARS1 ZSCAN2 THOC7 HLA-C BRD2 WHR1 DENR AGPAT1 MRPS18B HLA-E SPATS2L ZKSCAN8 ABHD16A CNNM2 OGFOD2 VPS37B ATAT1 ZNF804A MTRFR IP6K3
Column: mmc2.xlsx-Table_S10-Unnamed_4

Paper: PMC11568756
